Paper: PMC7220992
Source: Rummagene, which extracts columns of genes from supplementary tables. Genes are given as human symbols even where the study used another organism, and not in the table's order.

Column: fphys-11-00355.nxml--Gene_name
Caption: most frequently used in qPCR investigations were selected from the O. communa transcriptome data (**Table 1**)  qPCR primers for candidate reference genes and characteristics of PCR amplification in O. communaRPL4RPS18ACT1ACT2ARF1ARF4SDHGADPHEF1αβTUBCCOXRPL19
Genes (7): RPS18, ARF1, RPL19, RPL4, CCL4, ARF4, TRAF3IP2
